Paper: PMC4882019 (part 2 of 2)
Gene lists read by software from the paper's tables and supplementary files (Rummagene). Names were converted to human gene symbols, whatever the organism studied; row order is not kept.

Column: pone.0154320.s001.xlsx-S1_F-Supplementary_Information_S1_F_-_Unique_Entities_to_the_T4509_Dataset_from_this_Study
Genes (2266): TAFA3, SH3D19, KPNB1, MIOS, SERPINA12, ZNF431, FDX2, ELOVL5, NKX6-2, SHB, SACK1F, FSIP2, DDAH1, HJURP, RNH1, CNTLN, DQX1, NEU2, SBNO1, GSN, LRSAM1, PANK2, ZNF568, DKKL1, ADD2, FOXK2, PDCD1, CASZ1, MRM1, AIFM1, C19orf38, LHFPL6, AQP1, BIRC3, SENP7, PSME1, ARTN, ZNF552, NLRP8, ZNF583, OR13C9, RGN, GHR, HMGCLL1, SNAPC3, RWDD4, TM9SF3, MMP27, CIMIP2C, CST1, ACP2, ABITRAM, ARVCF, PDGFRA, USF3, FCSK, CDT1, BEST3, ZSCAN29, IL4I1, HBP1, TEDC1, TBX15, KBTBD6, RNF17, FAM9B, VMP1, SAMD9L, FFAR3, SEC16A, CAST, FCER1G, MIA3, ABHD14A, SGCD, PDE4A, CDPF1, MPZL3, LRRC59, NECTIN1, KCTD11, AKAP1, COLEC10, NENF, RTKN2, PUDP, MVP, DCAF12, SAXO1, BRAP, NEBL, SEC31A, USP14, CDC123, GJB5, VASP, PLTP, KRIT1, KIFBP, ZNF12, GARIN2, SGCA, JAG2, SRY, BKGD, DHX30, ZNF835, FCGR2A, HYAL4, TUBB1, HTR3C, POLR2F, AIM2, FBLIM1, KCNE1, HEATR5A, KRTAP5-5, CCDC9, RBM24, RNF40, MARK3, CDH6, MYL7, H2BC1, ADCY6, CYLC2, TNFRSF1A, PYM1, PTPRM, XPO6, BACE1, RPH3AL, TRPC3, ZNF354A, ANKMY1, COX6A2, ST18, EPB41L4A, EBNA1BP2, KLHDC2, SCRT1, IL1R1, ZNF738, LUZP4, NKX2-8, MRPL24, PRRG1, CLEC17A, NEURL2, CMC2, PANK1, OR51V1, KRT33A, KLK5, ABCB11, YLPM1, COL8A2, UPK3A, SSBP2, AKT1S1, KALRN, FOXD3, NDRG1, ZKSCAN3, TICRR, HACD1, TMEM131, TXNDC15, DIRAS2, ATG5, RGS6, ABI3, EIF4A2, LNX2, LILRB5, PCDHA1, SLC4A8, PRR12, SLC12A9, CPLANE1, POLR1E, CEACAM5, PLCG2, RECQL4, ASCL4, SDC2, CD226, LBX1, IFNA4, TAF6L, FGFR1, NXF1, ODAM, WIPI2, CTSA, OR9K2, DLG3, KPNA3, COQ3, ZNF691, RAB38, IQSEC1, CYRIA, PATJ, LLGL1, PDZK1IP1, CSF1R, S100A11, GPD2, ZBTB35, GABRB2, RRH, CARMIL3, CBLL2, NCKAP5L, ELAVL4, OR8G1, PRKACG, ADAMTSL1, C1QL1, FUNDC1, RPL36A, HERC5, PQBP1, VGLL2, SLC12A7, CALCR, REG3G, MATN2, WDR24, EGLN3, SLURP1, DNAI4, ALG5, SNX10, OPA1, KRTAP9-4, XKR6, MROH1, LYPD1, ALKBH8, TEX35, PRKCE, PLEKHH2, TNNT3, SYNCRIP, UQCRH, TRIM75, TCF7L1, CD1A, SLC22A12, HRG, SRGAP1, DMRT2, PNO1, BCL2A1, CAMK2B, CCDC148, WDR76, OAF, KLHL29, TRAPPC12, MAP3K14, BARD1, PLCB4, USP22, NMNAT2, SRSF6, MAU2, UQCC1, C2orf42, EEF2K, ZNF609, ZKSCAN2, PRDM4, GIN1, S100B, POC5, PCTP, SHOX, SERAC1, HIBCH, RAB17, PRIM1, MYL12B, POGLUT3, LPCAT2, HSD17B2, FAM161A, KLC4, TBC1D14, NEDD9, NPHP4, PBK, PCDH17, SIGLEC14, RPS7, ZNF792, HSPBAP1, MEN1, GIMAP4, OGFR, PLPP5, METTL27, SLAIN1, PRAME, ARHGEF39, ACBD3, ZNF777, TMPO, TRB, CCDC85A, CFAP36, OR14K1, TLK2, TRDMT1, SCYL1, RLN1, B2M, URB1, WWOX, NUF2, HTR3B, CFD, RAD9B, TBC1D19, LDB3, HTR1F, SYNE2, MAP7, MISP, PRC1, AXDND1, ASTL, CLEC14A, KLRC1, CLXN, PELI2, SERPINB1, CYP46A1, CRABP1, ZBTB34, TMEM184C, ZNRF4, SEMG1, PPP1R12C, FBXO11, PPY, ECE2, ERCC6L2, SNTB1, ZNF550, SEMA4A, TEX26, OCLN, PRM2, TRIM55, ALAS2, IFT172, CREB3L3, KRTAP3-1, USP3, TEX55, ATP8A1, CD163, TDRD3, CIDEA, ASXL2, TMEFF2, CSPG4, DPEP2, ARHGEF18, RNPEPL1, EXO5, PRR4, NELL2, PSMB5, SLC16A8, CLDN5, BMP7, JAK1, CARD16, SPAG8, TRPA1, FSCN3, COG3, ADRA1A, SANBR, KMT5B, SRCAP, SLC13A4, SSTR4, PIEZO1, FAM8A1, DZIP1, ZNF662, PTPRN2, GCNT1, CFAP61, SCAMP5, OR2B2, POLR3F, OXTR, VKORC1L1, YY1AP1, C6orf132, MTSS2, AIG1, EIF4E3, MKX, YTHDC1, CDC42BPA, KCNQ1, ZMYM3, LMOD2, SEMA6A, CD300LB, NEO1, TRPM4, CAMKMT, AFTPH, MED13, MARCHF1, ABCC9, PDLIM1, EFHC2, BTBD9, RAB36, ZNF75A, DLGAP3, IL10RA, SHCBP1, PSMG3, EFNA5, SGO1, ZNF407, BRWD1, PDXK, MAGI3, TXNDC17, NT5DC1, ZFP14, FAM193A, CHI3L2, CRYGA, ANKRD31, OTUB1, FBXO16, WNK2, NEFH, S100A10, VGF, R3HCC1, SH2D7, TASOR2, ATP6V0B, OPN4, MLIP, RGS3, B3GALT6, KLHL20, S100A12, UACA, DUS4L, TRAPPC8, TNP2, RPF2, PTAFR, ESD, ABCA4, PHIP, RAET1G, PGP, GLIPR1, TTC28, SMG5, ZDHHC19, TSHZ2, C1orf54, GCK, NDFIP2, ZNF35, GASK1A, CNGA1, SLC35B4, ZNRF1, TUSC3, GART, HCST, ZBP1, PRKD2, TMIGD2, IGF2, MAGEB5, TIE1, DSCAM, SMIM15, CTNNA2, CDH23, GLIPR1L2, TSSK4, SIGLEC6, GRIK3, GRAMD2B, UNC13B, SLC30A7, ARID3A, PNLIPRP3, LRRC20, A3GALT2, GSDMA, PPP1R9A, CSRNP3, RASA3, S100A9, TMEM131L, GBP2, LMOD3, SLC13A3, FOXN4, NCR1, VTA1, C1orf50, TUT4, ERAL1, ZNF544, ZNF236, PPP2R5C, C8G, TTC17, TTC7A, LMX1B, NPW, NETO1, CD93, FAT3, CORO6, ILKAP, CBLB, AMACR, C1GALT1C1, CA10, COL4A4, CALHM2, SLC35F3, ABHD13, SLC30A9, ST7, SUCO, ZNF428, NIP7, CCL17, RAB42, PITPNM1, SMARCAD1, CTSD, AGFG2, PITPNA, EEFSEC, SVIL, MRPL4, APC, DNAJC4, IL33, CD37, MXRA8, PALM, B4GALT6, FYTTD1, LEMD1, SPMAP1, SHPRH, TRIP10, TAS2R14, MCEE, S100PBP, PSD3, SAP18, DPH7, FYB1, GPR37, FZD10, TMED6, FANCM, PHACTR1, CDKL3, COA6, NR1H2, GPBAR1, FAM234A, PLXNA4, EXOSC9, UBE2K, PTPN2, KIF20B, IREB2, YTHDF3, NACA2, DLEC1, DYNLT5, ITGB4, GATD1, GPR3, NAALADL1, GTF2B, PLAC9, MPP2, HIPK2, ARHGAP35, GPLD1, SCIN, ADGRG2, SLC45A4, WNT5B, HS6ST3, BTLA, ZSCAN16, NANOS1, VEPH1, NR0B1, LIMCH1, LIMS1, MOCOS, NLRP5, BPIFB6, CCDC88C, SULF1, FCRL2, CTSW, VAMP5, TAF3, IFT122, CHD9, FAM171A2, MAP3K4, OR10S1, TRIM25, VAMP3, GPSM2, CASP12, CSNK1G2, PRICKLE2, HM13, CYB5R2, NCOR2, SOX11, DYNLRB1, GNG5, TBP, PDCD5, BRPF1, CASP7, CCDC141, MNDA, PPP2R2C, ERI3, TRHDE, TTC39A, VIPR2, C6orf118, CPXM2, FYN, NAXE, SCAPER, TLX1, EPHA6, NUDT16, RLIG1, WLS, PRKCB, MRPL49, ZCWPW1, TMEM156, PDZD11, ABCD3, ELL2, GPC2, MFF, ZNF257, ATAD3A, SEL1L2, DEFB1, ACAT2, DEGS1, UCP1, DCLRE1C, FRK, ANKRD1, LCE5A, SNX25, BZW2, PMPCA, CABP4, ALS2CL, ATXN3L, ADH1B, DOK7, TESPA1, ACER3, INCENP, LARP4B, LARP7, MRPS15, GPD1, APBA2, RNASET2, PXN, NOL4L, GP1BA, SLC16A12, ZFP90, ZBTB45, BEND3, HOXB3, TK2, NAA15, CCNG1, SPICE1, LRRC27, NPAS3, BIN2, SNX29, RTL3, STEAP3, TDO2, DNAJC5B, TTLL1, RNF25, GRIK2, IDNK, LMO3, SLC52A1, ZSCAN26, MYL1, MRPL28, ANKRD36, SLC49A4, LILRB4, NAMPT, DNAH6, RFWD3, INTS9, BCL2L14, WDPCP, PLA2G2E, CIMAP1D, AMBN, KCNN3, ORC4, LGSN, COL16A1, MAP3K19, SCIMP, SPINT2, IQCF1, CNRIP1, TRIM17, UBL5, CRHR1, NCCRP1, DYNLL1, NCOA1, KLK13, SPATA25, PHRF1, COL4A3, USP27X, SLC2A14, KLHDC7A, NUS1, KISS1R, AGR3, EHBP1L1, NKX3-1, C18orf21, EDRF1, TMEM64, ZNF182, CD274, PNMA5, GABRG3, B4GALT7, TMEM167A, RARRES1, SHROOM2, EBI3, IFT20, NCF4, FZD9, KCNA4, TCIRG1, DAOA, LURAP1L, RNF213, PLEKHG2, POM121, LCMT1, HERC6, RNASE6, GBGT1, LRRIQ3, CCDC73, RPL26L1, TOP1, FZD8, AMH, LCORL, EXOC3L1, TOR1AIP1, DHX35, DBR1, GNA12, BIRC5, PTPRO, PDZD7, SFXN1, KIAA1549L, SLC39A1, BAZ1A, DNAJC17, KRT222, ST8SIA5, SYNPO2L, MAPK10, KIAA1549, HYAL3, CCDC102B, ZNF490, TNFRSF11B, PCBP3, ZMYND8, NUP50, MAGEB10, ZNF69, SLC16A1, DBI, SSC4D, OGA, CCDC38, CSTA, ZNF516, DESI1, C11orf24, OSTM1, XRN1, WDR45B, C11orf21, ERGIC2, ZNF266, PTPRE, CD3E, NBN, OXCT1, FLT1, BMX, EPHX4, ZDHHC2, TNK2, NUTF2, MYBPH, MYL9, OR2T1, SCMH1, NAALAD2, PDE1A, BBIP1, FAM180A, DEFB112, FBXO24, OXR1, OR4F6, BCAP29, FBXO9, TAGAP, CNN3, ELL3, STYX, OR5T2, FAM153A, GABRA1, PPP2R1B, KCNQ5, CRP, FBXL17, PRR23E, POF1B, CPLX4, XRCC5, FUT8, CEP295, TRIM35, ABCB8, EXOSC4, TRMT10C, CALCOCO2, DBNDD1, CCDC175, CCDC40, SERPINA9, ADARB2, ZNF334, TCL1A, PNOC, KRT34, FBXO8, CALHM4, B4GALT5, ZNF606, WDR20, MCTP1, ZNF296, TMTC1, G6PD, UNC13A, MRPL51, LRRC23, RBM47, PDGFA, ETV2, PDE1C, MAP6, PRMT5, NTMT2, PPP4R4, KLHL4, CPT2, BCKDHB, ZNF581, RASL10B, VWDE, ARPC2, ZNF839, ZNF614, WASF1, JAKMIP3, TUBA4A, ADGRD1, MYOG, GPATCH2L, IDH3G, GALNT16, EFNA2, FSCN2, PDC, MAZ, PPIP5K1, LMTK3, NIBAN3, CRB3, HNMT, ZNF44, UPK1A, MEGF10, FTHL17, PFKFB3, SOD2, SPHK1, RAI1, AIMP2, ZNF483, ADGRF3, GHITM, GARRE1, CRB2, CCKBR, AP1S1, KRTAP5-9, COL19A1, PIGT, TTC4, FAM117B, TRIP6, ALPK1, HMGN3, SLC2A10, IDO2, EPHA10, SGTB, VPS13B, SP140L, MRAS, MORN3, TMEM116, ITGB1BP1, TNFAIP2, ARHGAP26, ADGRL2, TRIP13, XIRP2, DCLRE1A, WEE1, RTKN, TENT5D, MIER2, TMSB10, ALDH2, S1PR4, CNN2, SRSF5, ABCA5, RIMS2, GFI1B, PEX14, SUMO1, RNF130, LILRB2, DNAJC14, IL11RA, HELLS, LDLRAD4, MEP1B, TMED5, TMTC3, WSB1, S100A6, CDCA8, NSD2, SYPL2, FAM217A, UAP1L1, C14orf39, CACNG6, STAU2, TUBA1C, SCNN1D, SLC35B2, MPV17, NAGA, MUC6, ACIN1, NUP98, WARS1, MRPL41, OAS2, TPST2, SNAP91, MAT2B, GMPR, CHCHD3, RIMOC1, RETREG3, ZNF41, ZNF80, NRN1, DNASE2B, CIZ1, DEFB119, MIER1, OLFML3, DMBX1, GSKIP, CDC20B, MEST, QDPR, RBAK, GPR152, MEAF6, NMNAT3, NELFB, LY6G5C, GUSB, GDI2, L2HGDH, MUC2, INPP5A, TPD52L3, ETNK1, SAXO2, TAF10, ITPR2, SMPD2, CFAP206, NEK7, TCF7L2, WFDC11, MRPS11, DPH5, ANPEP, SNRNP70, TRIM58, CRNKL1, S100A4, TRMT6, RORB, CDCA7L, TMEM217, PSMG1, RABL6, CLEC12A, MTIF2, KLHL38, ATP8B1, VSIG4, PNCK, PLEKHO1, SLTM, TRAPPC13, TIMM8A, METRN, LUZP2, ANKRD50, SLC6A15, EPN1, CSAG1, KAT6A, BTD, RRAGC, KLRC3, CTAG2, EDNRA, TMEM244, C1orf94, MYH8, RIC8B, AEBP2, ADNP, PPP1R13B, NAA40, COL28A1, AFG1L, BAD, LRP2, CACNA1B, LRRC34, MAGEA1, SKOR1, RAB3GAP2, CDX2, MTMR10, ZNF559, MSC, SCN7A, SPIDR, ALDOA, VPS37C, PPP2R3B, CASP3, HOXB2, FKTN, GRHPR, MTHFD2L, PLEKHG5, GAS2L3, RHOG, OR8S1, ZFP30, TRPM8, GALNT15, FRY, WDR81, RHOD, STEAP2, FBXW5, LAP3, MEGF6, DMAP1, NDRG2, TMEM40, PSMD6, TACR1, SCGB1D1, DHX15, GSG1L, PNISR, GTF3C5, RIC1, OR4N2, CEP95, NRSN2, DNASE1L3, MS4A7, DEXI, APOL3, RMDN2, PPBP, MEX3B, COA3, LYN, ZSCAN1, ZNF107, PHLDA3, ANGEL2, TSPAN7, PTGER3, GPR149, WNT7B, ZNF304, SLC25A23, HAUS4, IFI35, MAL2, AKR1C8, CNP, PLA2G1B, HAPSTR1, ARHGAP25, TMX1, MUC3B, ZNF573, MT-ND4, DRAM2, COLGALT2, COQ2, MASP2, SYVN1, ST3GAL4, TUFT1, BAG2, TUT7, CCNE1, TBX10, CCDC88B, LRRC38, PARP16, TDRD10, FBXL5, RRM1, CENPQ, SENP3, ZNHIT6, MAN2B1, DRC3, PELI1, OPRK1, MIGA2, KIF5A, TM7SF2, SLC36A4, SH3BGRL3, SLC6A17, METTL26, MOB1A, ADAD1, PYCR3, IFT74, ETV7, PITPNC1, ADAMTS7, TPTE, PNPLA2, KAT6B, B3GAT3, LRWD1, ABCB4, ZSWIM8, ARHGEF16, PRICKLE4, DRD2, KLF6, TUBGCP3, CCDC90B, TICAM2, ODF2, SPTBN1, IQCB1, SAMD13, MLLT1, PBX3, FCN1, PIAS2, RPP14, TMEM176A, PDLIM2, PNRC1, DCAF17, ANO7, FAM184A, GJA8, TTC12, TENM1, SLC5A1, BMAL2, HELB, TRPC4AP, ADPRH, NDUFB9, FAM114A1, ASS1, BRSK2, LAMP5, TEX36, MANEAL, DACT1, NIPAL3, CFAP44, CNOT10, CETN2, SNX11, GFPT1, LRRIQ1, SLC25A16, ESCO2, IGFL2, KIRREL1, TIRAP, ZNF81, TGFB1, ROBO4, PLXNB2, P3H3, GOLGA4, NIPSNAP2, PROCR, ERGIC1, SRSF2, CCDC28B, GAPT, DCAF5, LARGE2, DZANK1, GLTPD2, ACOT13, MYH6, RNF208, ONECUT2, ZNF594, CD52, ANKK1, ZNF624, LGALS14, ABCE1, CACNB1, FBXL18, TSEN34, LRRC32, NAA16, NTNG1, ARHGEF12, ANKS3, PACSIN2, PALM2AKAP2, MTARC2, TSSC4, ESS2, FKBP1B, KIF22, BCL2, OR5M1, ACTMAP, PRKAG1, CAPN15, EML5, TAS2R42, DYRK1A, RGS12, MAPK8IP2, ZSCAN5A, WFS1, UBXN8, FAAP100, SLC41A2, RBM33, OR8K3, PHPT1, AFG2A, UEVLD, NUDT12, TLCD4, MED15, PTPRC, GYG1, MTAP, FHDC1, ACKR5, RPL27, COX4I1, ZNF10, RAB40C, KMT2E, KCNAB1, FAR2, ADO, GDPD4, SLC44A2, ZNF578, HES3, CHTF18, ZNF584, RSPH3, STPG2, CD200, EYA3, SCARA5, XAGE3, NRGN, IL36B, DBNDD2, ZDHHC9, VN1R5, PGM1, CELF2, TBX20, LRFN3, TSPAN17, FCGR2B, CACNB2, PPA2, GLOD4, TMEM52B, PLAAT2, SNTB2, ATP11C, KIAA1143, ACP3, ARL8A, HMGN4, MAPK14, ZNF140, AMTN, HTRA3, MT1HL1, KCTD8, ZNF664, MARCHF6, NRN1L, ESRRG, DDX41, THRB, IL19, ETAA1, IKZF2, MAGEB16, RIMBP2, MCF2L, FHOD1, HNRNPC, SAT1, SPRY1, C20orf141, MINDY4, CHRDL1, SLC6A6, DKK4, GJB2, CFAP161, CCNB1, FOXP4, LIAS, CD9, TLR1, PTPRJ, CR1L, TRAPPC6B, KCNG3, CLDN2, SMR3B, ARHGAP20, TNFSF4, CYP4F3, LAMB1, ADCYAP1R1, ASCC3, NFYC, RBM10, CFAP65, GEMIN6, TPM3, MOB3A, ZNF385C, RDH14, SLC35D3, IGSF5, SPANXD, TUBA4B, PMFBP1, ZC3H13, CST3, TUB, UBE2N, ARID4A, SPINT4, SPEM2, EMCN, C22orf39, CAVIN2, AMBRA1, OTUD3, ARF1, SERPINA5, GPR62, AGMO, ANKS1B, TBC1D20, RNF146, CDRT15, CHMP1B, LGALS12, INTS1, UBE4B, HPS3, SHC3, NRSN1, ALKBH5, PIK3CD, ZNF500, MAJIN, PARD3B, INPP5D, GREB1L, TRDN, LRR1, HGF, PRDX6, NCS1, FLG2, SLC13A5, POLM, NNMT, ABCA6, PDCL2, BMP5, RPRD2, FPR3, SLC2A13, ABI2, ZKSCAN5, BST1, TTC38, MCF2, ABCA2, METTL8, TP53AIP1, ZNF485, TMCC1, NKIRAS1, RIF1, ZFP37, FUCA1, GDPD2, MATN1, AK1, EXPH5, KRAS, PRR14, MYADM, URAD, FTO, SYT3, CSAD, APOBEC3F, SCRN3, BMP2, CRAMP1, TSNAXIP1, RAB40A, ADAMTS14, MICU3, EXD3, LYPLA1, OR56A3, PLA2G15, NANOGP8, STATH, APBB1IP, EXOC3L2, CNOT12, SOX4, C1orf122, YPEL5, SUSD4, NT5DC2, NRIP2, OPA3, LCE3C, UFSP2, LRCH1, SRGN, CNKSR1, RAPGEFL1, LRMDA, PLAC8, ACVR1, TM6SF1, MGAM, IGSF9B, PODXL2, TMEM242, XYLT2, SNX7, LRRC43, GJC3, SYCP3, AFG2B, LARP1B, OR8I2, ZNHIT2, ZNF729, POU6F1, IL1RAPL1, IL38, DCUN1D5, NSMF, CELF5, ZNF546, DNAJB9, IL40, NUDT4B, SOSTDC1, RAD50, SIPA1, VEGFB, HSPBP1, PIGK, ABL1, SUSD3, CPNE6, GIPR, ARMC12, DUOXA2, ST8SIA2, ATP7A, FNTA, RAB8B, EXOG, MAST4, C17orf58, ABHD3, DUSP16, CCDC146, RTCB, USP43, PIEZO2, SLC15A5, MFAP3L, SRGAP3, CCT6B, RNF144B, EPHA4, TOM1L2, PNMT, LY75, RALGAPA1, FLNB, P2RX4, TUBGCP6, ZNF474, HIVEP1, ELMO1, RBPJ, CENPN, DAZL, ZNF681, PDE5A, ACTL7A, CCL3, OR2A25, UGT2B10, ZCCHC4, KLHL23, PLCE1, POMGNT1, ZNF511, IFNGR1, GAPDH, TANGO2, ATG16L1, SENP6, ABCC3, SPATA21, SUN2, INVS, PLA2G12B, ST7L, GIMAP6, NSMCE4A, WIF1, NEK9, SNAP29, CYP8B1, POU3F3, DMAC2, GLUL, HSPB6, WRAP73, FIZ1, FOXJ1, THSD4, FOXN1, BDH2, SETD9, OR6X1, COL9A3, DNAJC22, RMDN1, SCAND3, ILF2, DMAC1, UQCR11, PILRB, SPANXN2, PKDCC, INA, BTN3A3, GK, LCT, KASH5, VPS26B, MGA, PTGER1, DLGAP2, CBLC, ZNF493, RPL23A, LRRC74A, AVL9, SLC67A2, DNAH7, CAMK1G, LRRC2, RPS6KB2, VSTM5, KRTCAP2, MCU, CFAP43, SEMA3B, JKAMP, TMEM11, TTLL8, CBX8, GAS6, VMA21, BCKDK, MYO1C, TMC4, SUSD2, HMBOX1, LYNX1, NALF2, ZNF716, MXD1, H2AC25, ACE2, OAS1, KDM5B, IRF2BP2, AFF3, ARFRP1, C8orf34, ZNF567, OR6C74, OGFRL1, MRPL17, ISM2, PSMD5, MLPH, GABRA6, BBS9, CSNK2A1, PACRG, SLC4A11, CLEC4G, ADAM2, E2F6, RSU1, ZNF354B, MSTN, KANSL1, PLP2, KIF25, OVCH1, ANKRD23, PIN4, RHBDD2, HNRNPF, KLHL26, CCNQ, FOXR1, LYSMD3, STARD4, MDFIC, PUS7, DSC1, LRP1B, DYNC1LI1, NDUFS4, IGFN1, TPRA1, RCHY1, PTPRU, CPVL, CNGB1, FYCO1, DPH6, SPDL1, CHST14, OXSR1, CAPZB, GNAL, GNAI3, ABCB1, CCR5, TP53I11, ZNF418, CEACAM1, ACYP1, CAND1, HYDIN, BNC1, NME1-NME2, KLRG2, CPNE3, POLD2, TMEM44, SREK1, NAPA, CCRL2, NUP58, MRPL21, ENOPH1, KL, BTBD8, OR13F1, LRRC36, BLM, DEPDC1B, MACROD2, STXBP4, LIN37, GGN, ATL3, MTHFD2, STOX1, MGAT4C, PCDH20, TAS1R1, LZTFL1, SAAL1, NLRP9, OTOR, HSPA14, RPL34, SELE, PPM1M, KIAA0513, PROX2, SLX4, LRRC26, OR6C68, LRCH2, FBXO44, SLC7A2, ARHGAP28, CATSPERT, PCSK6, MLEC, RAB28, CLCN5, ZNF347, TTLL6, LGALS3, DDC, NOP10, DDO, GHRHR, C1orf162, DFFB, LCAT, ZMYND19, ZFP41, SERPINB10, KLK15, TTC7B, TMEM67, FAM3A, NPTX1, SLC4A10, WDR83OS, MAGED1, RBMY1C, KDM3A, MCL1, PSMB2, HSPG2, RYR1, MLKL, PREX2, CARMIL1, SPAG16, EME2, REEP4, IL23R, FTL, SEC22C, CACNB4, CITED1, KCNJ12, TDRD6, ACSL5, APOBEC3H, KDM4A, ALKAL2, INPP4A, GAREM1, CNGA2, SLC22A13, WDR33, RFPL1, PLVAP, DIP2A, MCC, METTL5, KLHL14, ANAPC1, SLC11A1, NPLOC4, METTL21A, F13A1, EIF1AD, LRRC39, SLC2A9, PRMT2IP, DMXL2, ROGDI, KPTN, SLC37A3, ESF1, GLI3, RIPPLY3, TPH2, MYO7B, ZNF248, TBX18, SORCS2, IL7, EPSTI1, MYOCD, FMNL2, DNAJC6, FLACC1, JMJD1C, SLC29A2, NPC1, CHCHD1, SMYD3, PKD1L2, INTS6L, PHF21B, GAP43, GPD1L, HACD4, IGF1, STXBP5, RSPO3, C2CD4C, SPP2, KLF14, CTSZ, NHSL1, PLA2G7, TMEM91, CCNJL, NLRP11, ANXA5, FBXO46, RAD51C, FAM135A, FLG, ST6GAL2, GABRD, CLTA, TLR6, CGAS, SMDT1, C15orf61, GPRC5A, CEACAM7, PDE4D, SAMTOR, DPAGT1, EEF1A1, GFRA4, CELF1, CSRNP2, C22orf31, IL12A, POU2F3, CD200R1L, GCNT4, TALDO1, TCAF2, PLEKHG6, SUPT20H, PARVB, UTY, SLC4A4, WNK1, SNAP47, FHAD1, WDR47, MLANA, SALL3, C5orf15, ANKRD34B, SHOC2, XYLT1, OR2C1, LYG2, ODF2L, DHPS, ZP4, KDM5C, PLCB1, CCNJ, PEX7, MSI2, TMX3, CACNA2D1, WAC, ZNF780A, CLPS, RNF212, CNTD1, DPP6, NIFK, ABCC10, METTL17, LHX4, GNPDA2, NANOS2, GJB6, PNMA2, OPTC, GCM2, CLPSL1, CCDC6, PLCZ1, MYF5, EAF1, RNPS1, CARD11, DNAJC28, HHATL, OASL, LOXHD1, TAS2R8, CATSPER3, DNAJC8, PLCXD2, ANKLE2, LDLR, SLC26A7, SIGLEC11, ARMC9, FAM216B, ZNF425, RHOA, TIA1, SH3GL2, WNK3, RABGAP1L, PIK3R3, ITPKA, DTD2, BCL9L, HNF1B, SCOC, SLC25A2, ASH1L, UNC13C, USP15, HCRT, PRSS38, ZNF708, TYW3, FOXC2, FAM170B, NDNF, HMMR, TWNK, IL6ST, DDI2, ETV3, UBN1, CHRNA3, SWI5, TSPAN8, SRGAP2B, CNOT1, VCPKMT, PIKFYVE, FAM81B, CENPT, KATNIP, CCDC7, VKORC1, GCC2, RGMA, LTAP1, URI1, XXYLT1, CACNG5, TMLHE, GMFG, FCHO2, TRAIP, PCGF3, FABP7, FCHO1, NUFIP1, CCNL2, MATN4, TFEC, SEZ6L2, TEK, RNF24, OR5K4, RGS22, UTP18, CD96, EIF2B3, NR1I3, MYOF, RETREG1, DVL3, BTBD3, VIM, ZFP1, CUX2, UBE2V2, SPO11, RALGAPB, LRBA, QSOX1, GALNT9, CAMTA1, CDC42EP3, MIS18A, CIAPIN1, SH2D3A, PSMG2, ERI2, HIF3A, HAS3, PTCD3, CDK10, ECD, ACR, VSX2, TMEM168, MIA2, APOBEC3G, DMTN, RNASEH2B, MTBP, CLCA4, NFIX, ACTN4, LGALS3BP, IGF2BP2, HECTD4, ANKS6, SMARCD2, SHD, ECT2L, CCAR1, MICAL2, OR13A1, ANKRD46, TLR2, ZYX, OVCH2, DDX60, LTO1, CAPN10, TCHH, SPATA33, RABEP1, ZNF93, BTG2, FOXP2, SCRIB, APMAP, CAPN7, FMNL1, SCUBE1, PRR13, WDR59, CD8B, SNTN, IFT43, C3orf52, OR10G8, HIPK1, CRYZ, SNX3, SPACA1, SNCA, TARS3, ENTREP1, TECPR1, WFDC6, PPT1, COL9A1, LIX1, GATA6, NEXN, FOLH1, CDH18, TMEM134, LTK, GRAMD2A, USHBP1, FER1L6, ZNF114, GPRASP3, CYB5R4, OR6K2, TAL1, DAAM2, EFEMP1, PAPOLA, ZFP3, IL36RN, FERRY3, SEMA4D, AMER3, PCNX4, FNDC3B, UQCC4, DEFB125, TMEM248, CORO1C, LNP1, CDH20, PFKL, GOLIM4, FBXO34, MSL1, EXO1, AADACL2, VN1R4, PAQR3, USH1C, BCAR1, KLKB1, SERPINA7, ANXA1, SLC6A19, F7, LDB1, CGNL1, ARRB2, BTN2A2, H4C6, NR2F6, MAMLD1, TMEM140, PC, ZC4H2, TRIQK, ZP3, MDN1, RBM4B, BEND7, FAM219B, NR2E1, ZNF280D, ZNF79, RBM44, KRTAP20-2, POP5, PMP22, ANKMY2, DCUN1D4, DAB1, SH3GLB1

Column: pone.0154320.s001.xlsx-S1_G-Unnamed_1
Genes (24): CIITA, IFNGR1, PTPN11, SPI1, IRF4, IRF1, CXCL9, SOCS3, JAK2, PRKCD, OAS1, IFNB1, ISG15, CYBB, IRF8, IRF2, STAT2, STAT1, ICAM1, NOS2, EIF2AK2, IFI6, JAK1, GBP1

Column: pone.0154320.s001.xlsx-S1_H-Supplementary_Information_S1_H_All_qPCR_Validated_Hits_FC_1_5
Genes (212): IRF3, CLEC4E, NFKBIB, STAT5A, CD1B, CFLAR, IL12RB2, CD69, GBP1, SPP1, BIRC3, STAT5B, TLR1, CASP4, TRAF3, CASP3, HTRA2, BCL2L13, BAK1, SARM1, CD6, IL10RB, IFNAR2, CD33, HLA-DRA, MAP3K14, GBP6, TLR2, CASP10, CD2, IL2RB, CD86, CCR7, CCL3, CD84, HLA-DRB3, NGFR, PGLYRP1, RPL32, IFIT3, HSPA1B, BID, CD226, APAF1, STAT1, IRAK3, CPVL, PELI2, C3, TRAF5, MAP4K2, TNFRSF1B, BCL2L11, MAP2K4, TP53I3, PTGS2, CCR9, CD274, ABCF1, CXCL8, CCR4, MAP3K7, TNFRSF10D, CD59, CXCR2, TLR8, CD80, DIABLO, BCL10, CASP12, IL13RA1, MCL1, TLR4, IRF1, HLA-DRB1, CXCR5, BCL2L1, TRAF4, LY96, CASP5, FAS, BCL2, CD302, BAD, IL1R2, AIMP1, CCL5, CASP2, TRAF7, CD53, NFKBIA, IL6R, IRF7, GPR21, TNFRSF21, CCR6, CD4, SOD2, IL7R, CD52, BCL2L2, TNFRSF1A, RIPK2, TAB2, CHD9, IFI44, IL5RA, MIF, STAT4, IL22, CD40LG, JUN, PGK1, CASP7, PMAIP1, CASP8, CD48, APOL6, TLR6, PPBP, TNFRSF10A, CCL1, PF4, HMGB1, BCL2L14, BCL2L10, RPL13A, CASP6, RELB, BAG1, CD3D, CLCN5, BCL2A1, CCR3, IFNA14, IFIT2, PLAC8, SOCS2, CD74, MAPK8, BCL9, CD37, TOLLIP, CIAO2B, PELI1, CCL23, NOP53, TNFRSF10C, IL16, HSP90B1, CAD, IL1B, CEBPB, PTEN, NFKB2, IL11, REL, FZD2, BIRC2, CCL4, IL1R1, TICAM2, RELA, CD28, TNFSF13, IRAK2, CD14, TNFSF10, HRAS, LTB4R, CASP9, MAPK8IP3, IL2RG, DFFA, PPARA, AKT1, CD163, BAX, CXCR4, IRAK4, TRAF2, IL10RA, CD93, LTA, CD244, IL36A, CX3CR1, IL10, CHUK, IL21R, CASP1, TNF, NFRKB, CD1D, TP53, IFNGR1, GK, EIF2AK2, HLA-DRB5, XCR1, CD99, CD40, CD3E, CD96, IKBKB, TIRAP, TNFRSF10B, TNFSF12, CIAO2A, CCR1, FOS, CD7

Column: pone.0154320.s001.xlsx-S1_I-Supplementary_Information_S1_I_statistically_significant_entities_from_comparison_of_anti-Tuberculosis_immune_responses_in_macaques_from_different_lineages
Genes (65): CASP9, GBP1, TNFSF10, TLR2, TRAF7, IL11, BIRC3, CD80, JUN, CD226, MAP3K14, IFIT3, CD163, CD7, CD3E, CD74, CD2, GBP6, FZD2, ECSIT, CD33, BCL2, DFFA, FOS, IKBKB, BCL2L11, CCL4, GK, NOP53, CCR7, RPL13A, CLEC4E, DIABLO, BAD, IL1R1, MAP2K4, CD84, MAP4K2, IL2RB, NGFR, NFRKB, APOL6, FAS, TRAF4, CD40LG, IL10, IL2RG, CASP4, CCL5, CASP3, CASP2, CD99, CD40, BAX, TP53, NFKB2, IL10RA, CD28, CD4, CIAO2B, BCL9, CAD, CXCR2, MIF, STAT4
